Paper: PMC13557798
Gene lists read by software from the paper's tables and supplementary files (Rummagene). Names were converted to human gene symbols, whatever the organism studied; row order is not kept.

Column: v1.xml-Table_1-Gene
Genes (5): FOXO1, LOX, LOXL1, LOXL2, LOXL4
